Paper: PMC7611228
Source: Rummagene, which extracts columns of genes from supplementary tables. Genes are given as human symbols even where the study used another organism, and not in the table's order.

Column: v1.xml-Table_1-Gene
Genes (11): AR CCND1 FGFR2 IRF4 MLH1 MYB MYC RFX6 SOX9 TAL1 TERT

Column: v1.xml-Table_2-Gene
Genes (21): ARID1B ATRX CREBBP CTCF DNMT3A DOT1L EP300 EZH2 HDAC4 IRF4 KDM6B KMT2A MYC PBRM1 RAD21 RUNX1 SETD2 SMARCE1 SPDEF STAG2 TET2
